Source: Rummagene, which extracts columns of genes from supplementary tables. Genes are given as human symbols even where the study used another organism, and not in the table's order.

Genes (14): ACTB, CDH1, CDH2, DSP, FN1, ITGA6, JUP, LAMB3, LAMC2, PLAU, S100A2, SERPINB5, ZEB1, ZEB2
Column: 12935_2025_4123_MOESM1_ESM.xlsx-Sheet1-Table_S1_Primer_sequences_for_RT-qPCR

Paper: PMC12821298
